Gene lists read by software from the paper's tables and supplementary files (Rummagene). Names were converted to human gene symbols, whatever the organism studied; row order is not kept.

Genes (1855): ABCA2 ABCC12 ABCD2 ABCD3 ABI3BP ABL1 ABLIM3 ACADS ACAN ACHE ACLY ACO1 ACO2 ACOX3 ACTL8 ACTR1A ACTR5 ADAM12 ADAM15 ADAM30 ADAM33 ADAM8 ADAMDEC1 ADAMTS12 ADAMTS18 ADAMTS2 ADAMTS20 ADAMTS6 ADAMTS7 ADAMTSL3 ADAMTSL4 ADAR ADCY8 ADGB ADGRA1 ADGRA2 ADGRB1 ADGRB3 ADGRG4 ADGRG7 ADGRL1 ADGRL3 ADGRV1 ADIPOQ ADIPOR2 ADNP2 ADRB1 AEBP1 AFAP1 AFG3L2 AFM AFMID AGGF1 AGMAT AGPAT2 AGTR2 AHDC1 AHNAK AK9 AKAP11 AKAP6 AKAP9 AKNA AKNAD1 AKR1A1 AKT2 ALKBH4 ALKBH6 ALOX15 ALOXE3 ALPK2 ALPP ALX3 ALYREF AMBRA1 AMD1 AMER2 AMPD2 AMPH AMZ1 ANAPC4 ANGPT4 ANK2 ANKIB1 ANKK1 ANKMY1 ANKRD23 ANKRD50 ANKRD60 ANO1 ANXA4 ANXA7 AOC1 AOX1 AP1B1 AP2M1 AP5Z1 APBA2 APEX2 APOA4 APOB APOBR AQP12B AQP8 AQP9 AQR ARFGAP2 ARHGAP20 ARHGAP23 ARHGAP31 ARHGAP33 ARHGAP39 ARHGAP9 ARHGEF15 ARHGEF17 ARHGEF4 ARHGEF40 ARID1B ARID5A ARMC2 ARPC1B ARRB2 ARSI ARSJ ART4 ARVCF ASAP1 ASB3 ASCL1 ASMT ASPN ASRGL1 ATAD2B ATAD3B ATF1 ATF4 ATG2B ATN1 ATP12A ATP13A2 ATP13A4 ATP2A2 ATP2A3 ATP2B4 ATP4A ATP5F1C ATP6V0A1 ATP6V0D1 ATP6V0D2 ATP8B2 ATRX ATXN2 ATXN7 AURKA AVL9 B3GALT4 B3GNT3 BACE1 BAHD1 BAZ2A BAZ2B BCAM BCAR3 BCAS3 BCAT2 BCCIP BCL11A BDP1 BFSP2 BICD1 BICD2 BIN1 BIRC5 BIRC6 BKGD BLID BLK BLTP2 BLTP3A BMAL2 BMP2K BMS1 BORCS6 BPIFA3 BRAF BRCA1 BRCA2 BRD7 BRI3BP BRIP1 BRSK2 BSN BTAF1 C10orf67 C11orf65 C11orf96 C12orf56 C16orf78 C19orf47 C20orf144 C2CD2L C2CD5 C2orf81 C3 C3orf22 C6 C6orf132 C6orf52 C9orf43 C9orf78 CABCOCO1 CACNA1D CACNA1F CACNA1G CACNA2D3 CACNB3 CALD1 CAMK2D CAMKV CAMSAP1 CAMSAP2 CARD11 CARM1 CASP2 CASP4 CASP5 CASP9 CAST CATSPERG CBARP CBS CCDC102A CCDC141 CCDC149 CCDC172 CCDC18 CCDC180 CCDC186 CCDC33 CCDC40 CCDC57 CCL19 CCN2 CCN5 CCNA1 CCNB2 CCNH CCNO CCT4 CD101 CD1A CD47 CDC25A CDCA2 CDCA3 CDH19 CDH22 CDH3 CDH4 CDHR1 CDK16 CDK18 CDK20 CDK5 CDKN2C CDT1 CEACAM1 CEBPD CEBPG CEL CELF5 CELSR2 CENPF CEP120 CEP290 CEP350 CEP68 CEP78 CEP85 CEP89 CERS4 CES3 CES5A CFAP144 CFAP45 CFHR4 CGGBP1 CGN CHAMP1 CHCT1 CHD2 CHD5 CHD6 CHD7 CHD9 CHMP1A CHRNA4 CHRNE CHSY1 CIDEC CILP CIMAP2 CIMIP4 CKAP5 CKB CLASP2 CLCN2 CLEC12A CLEC1A CLIP1 CLIP3 CLK3 CLPTM1 CLU CLVS1 CMYA5 CNGA3 CNGA4 CNOT1 COBL COG2 COG7 COL10A1 COL11A1 COL12A1 COL14A1 COL15A1 COL18A1 COL22A1 COL26A1 COL27A1 COL4A3 COL4A4 COL5A1 COL5A3 COL6A3 COL6A5 COL7A1 COL8A1 COLEC11 COP1 COQ8A COQ8B CORIN CORO1C COX20 CPSF1 CPT1C CR1 CRACDL CROT CRTAP CRTC3 CRYBB1 CRYGN CSF2RB CSF3R CSMD2 CSMD3 CSNK1G2 CSTF3 CTBP2 CTC1 CTCFL CTNNA1 CTNNA3 CTNS CTRC CTTNBP2 CTTNBP2NL CUEDC2 CUL4B CUX2 CWH43 CYBA CYP2U1 CYP3A7 CYP4F11 CYP4F22 DACH1 DBNL DCAF1 DCAF17 DCAF4 DCAF6 DCC DCDC1 DCHS1 DCST1 DCTN4 DDB2 DDC DDI2 DDX18 DDX24 DDX39B DDX3Y DDX42 DDX49 DDX53 DDX56 DEFA6 DENND1B DENND2C DENND3 DGCR2 DGKB DGKG DGKI DGKQ DHTKD1 DHX32 DHX34 DHX40 DHX57 DHX9 DICER1 DIDO1 DISP1 DIXDC1 DKK2 DMP1 DMXL2 DNAAF1 DNAH12 DNAH5 DNAH7 DNAH8 DNAH9 DNAI7 DNAJA2 DNAJB2 DNAJC13 DNAJC5G DNAJC7 DNASE2 DNHD1 DNM1 DNM3 DNMT3A DNMT3B DNPEP DNTTIP1 DOCK2 DOCK6 DOK4 DPM1 DPRX DPYSL3 DR1 DRD5 DROSHA DSCAML1 DSG2 DST DTX1 DUSP16 DUSP6 DYNC1H1 DYNC1I1 DYNC1LI2 DYNC2H1 DYNC2I2 DYSF E2F8 EAF1 ECD ECE2 ECHDC1 ECPAS EDC4 EDRF1 EFTUD2 EGFR EHMT2 EIF2AK4 EIF2B3 EIF3A EIF3F EIF4B ELAC2 ELAVL4 ELMOD3 ELN ELP1 ELP3 ENO2 EP300 EPB41 EPB41L2 EPB41L5 EPG5 EPHB3 EPO ERI1 ERI2 ERI3 ERO1B ESPL1 ESYT1 ETFA ETV3L EVI5 EVPL EVX2 EXOC2 EXOC4 EXOC6 EXOSC10 EXTL3 EYS F12 F7 F8 FAHD2A FAM107A FAM149A FAM167A FAM171A2 FAM177A1 FAM177B FAM181B FAM184A FAM193B FAM228A FAM43A FAM78A FAM81A FANCA FANCD2 FANCE FANCM FARP1 FARP2 FAT2 FAT3 FAXDC2 FBF1 FBN1 FBXL13 FBXL19 FBXO16 FBXO39 FBXW2 FCGBP FCRL5 FERMT2 FEZF2 FGA FGB FGD2 FGF9 FGFR2 FHIP2B FHOD1 FIBP FIG4 FILIP1 FILIP1L FLG FLNB FLRT2 FLT4 FMN1 FNDC3A FNDC3B FNDC4 FOLR1 FOXP2 FRAS1 FREM2 FRMD6 FRMPD1 FRMPD4 FRY FSCN1 FSD1 FSIP2 FSTL5 FURIN FXYD5 FYB1 FZD1 FZD7 G6PC2 GAB4 GABBR1 GABRG1 GABRP GAD1 GALNS GALNT18 GALNT5 GAREM1 GARIN1A GARIN1B GARIN5B GARNL3 GATAD2B GBP4 GCN1 GEMIN6 GFAP GFOD2 GGTLC1 GJA9 GLCE GLI4 GLIPR2 GLTP GMPPA GMPS GNB3 GNE GNG3 GNPTAB GNPTG GOLGA3 GOLGA4 GOLM2 GOT2 GPATCH2L GPC2 GPR141 GPR157 GPR179 GPR32 GPR6 GPRC5C GREB1 GRIA3 GRIA4 GRID2IP GRIK2 GRIP1 GRM3 GRM5 GRM7 GRP GSR GSS GTF2E1 GTF3C1 GTPBP2 H2AC12 H2AC8 H2BC5 H2BC9 H3-3A HCN1 HCN3 HCN4 HCRTR2 HDLBP HECTD1 HECTD3 HECTD4 HECW2 HELZ2 HERC5 HEXB HGF HGS HHLA1 HIC2 HIPK1 HIVEP2 HLA-B HLCS HMCN1 HMGB1 HNRNPF HNRNPU HOXA5 HP HPS4 HS3ST4 HSD17B1 HSD3B2 HSDL1 HSP90AB1 HSPA9 HSPB1 HSPG2 HTR5A HUWE1 HVCN1 HYAL3 HYDIN IARS1 IARS2 IDE IDH1 IDH2 IFNA8 IFT122 IFT22 IFT80 IGF2BP2 IGFLR1 IGFN1 IGLL1 IGLON5 IGSF9B IL12B IL17RA IL17RE IL1RAPL2 IL24 IL36R INPP5K INTS6 INTS8 INTS9 INTU IPCEF1 IPO8 IQCJ-SCHIP1 IQCN IRAK1 IRF5 IRS2 ISG20 ISM2 ITCH ITGA10 ITGA9 ITGAD ITGAM ITGAV ITGAX ITPR2 ITPRIPL2 IWS1 JADE1 JAG1 JAKMIP1 JARID2 JAZF1 JCHAIN JPH4 KANK2 KASH5 KAT6A KATNIP KBTBD2 KCND1 KCNG4 KCNH2 KCNH6 KCNH7 KCNJ11 KCNK13 KCNT1 KCNT2 KCTD1 KCTD16 KCTD8 KDELR1 KDELR2 KDM1A KDM1B KDM2A KDM3A KDM4B KDM4C KDM5A KDM5C KEL KIAA0586 KIAA1217 KIAA1549 KIAA1549L KIAA1671 KIAA1958 KIDINS220 KIF1A KIF1C KIF21B KIF22 KIF24 KIF26B KIF2A KIF2B KIF4A KIFC2 KIRREL2 KIRREL3 KISS1R KIT KLHDC10 KLHL11 KLHL36 KLHL42 KLRB1 KMO KMT2A KMT2D KMT2E KMT5B KRABD3 KRT34 KRTAP13-4 KRTAP4-2 KSR1 KSR2 KTN1 KYAT1 L3HYPDH LAMA1 LAMA2 LAMA4 LAMB2 LAMB4 LAMC2 LAMC3 LAMP3 LCOR LEMD3 LGSN LHX1 LIG1 LIG3 LILRB2 LIMCH1 LINGO1 LIPE LIPM LMTK2 LNX1 LONP2 LOXHD1 LPAR1 LPAR2 LPL LPXN LRBA LRGUK LRIG1 LRP1 LRP1B LRPAP1 LRRC28 LRRC32 LRRC40 LRRC45 LRRC55 LRRC8A LRRC8C LRRIQ4 LRRK2 LRRN1 LRTM3 LTA4H LTBP2 LTBR LVRN LY6G5C LY6H LY9 LY96 LYPD5 LYST LZTS2 MACF1 MAFA MAGED1 MAGI1 MAGI2 MALRD1 MAML1 MAMSTR MAN1B1 MAN2B1 MANSC4 MAP1A MAP3K1 MAP3K13 MAP3K19 MAP4K1 MAP6D1 MAP7D1 MAPK1 MAPK15 MARK2 MARVELD3 MATN2 MBD3 MBTPS1 MCCC1 MCL1 MCM3 MCMDC2 MDC1 MDGA1 MDN1 MED1 MED12 MED12L MED15 MED4 MEI1 MEIS1 MEN1 MEP1A MEP1B MEPCE MERTK METTL15 MFN2 MFSD6L MGA MGAM MGAT4B MIA2 MIER3 MIIP MIMS2 MIOS MIPEP MITF MMP25 MMS19 MOGAT3 MOGS MON2 MORC2 MORN4 MPDZ MPO MPP2 MRPL20 MRPL24 MSANTD2 MSH4 MSH6 MST1R MTBP MTDH MTHFD1L MTSS1 MTUS2 MUC1 MUC16 MUC17 MUC2 MUC4 MUC5B MUC6 MUC7 MUCL3 MVB12A MX2 MYH11 MYH2 MYH3 MYL10 MYO18A MYO18B MYO3B MYOF MYOM1 MYOM2 MYRF MYT1 N4BP2 NAA11 NAA60 NACAD NAF1 NAP1L2 NAXD NAXE NBAS NBEA NBEAL1 NCAPD2 NCAPG2 NCF2 NCKAP1L NCOR1 NCR3 NDRG3 NEBL NECTIN3 NEDD4 NEFH NEIL2 NEK6 NEK7 NEMF NEMP1 NETO2 NEUROD4 NEXN NF1 NFAT5 NFATC4 NFIC NFX1 NFYA NHLRC2 NHSL1 NIBAN2 NIN NIPAL2 NKX1-2 NLRC5 NLRP10 NLRP11 NME8 NOAZFP NOC3L NOL8 NOTCH1 NOTCH3 NPAP1 NPAS3 NPC1 NPFFR1 NPHP1 NPHP4 NQO1 NR0B1 NR1H4 NR2C2 NRCAM NRDE2 NRG3 NRGN NRK NRL NRROS NRXN1 NSRP1 NSUN7 NTMT1 NTN4 NUFIP2 NUMA1 NUP205 NUP98 NYNRIN OAS1 OAZ1 OBSCN OGDH OLFML3 OMG ONECUT2 OPRPN OR10AG1 OR10H3 OR10V1 OR12D3 OR14A16 OR1I1 OR1N2 OR2A5 OR2AJ1 OR2G2 OR2M7 OR2W1 OR2Y1 OR4C13 OR52B6 OR52E4 OR52L1 OR52M1 OR5D18 OR5K4 OR7G2 OR9A4 OSBPL6 OTUD5 OTULINL OVCH2 P2RX6 P2RX7 P2RY14 P3H3 PABIR1 PABPC1 PACRG PADI3 PAG1 PAK1 PALLD PAPLN PAPPA PARK7 PARN PARP10 PARP3 PARPBP PATJ PAX1 PAX3 PBK PC PCCA PCDH1 PCDH15 PCDH19 PCDH9 PCDHA6 PCDHB6 PCDHB7 PCDHGA10 PCDHGA6 PCDHGA8 PCDHGB1 PCDHGB4 PCDHGC4 PCM1 PCNT PCSK6 PDE3B PDE4A PDE4DIP PDE6A PDE6B PDGFRB PDIA3 PDS5A PDYN PDZD2 PDZD4 PER2 PEX1 PEX10 PEX16 PFAS PGF PGM3 PGP PGRMC2 PHACTR3 PHACTR4 PHF11 PHF14 PHF20L1 PHF3 PHKG2 PHRF1 PIAS1 PIEZO1 PIEZO2 PIGG PIGM PIK3AP1 PIK3CB PIK3CG PITPNM2 PIWIL1 PIWIL3 PKD1L1 PKDCC PKHD1L1 PKNOX2 PLA1A PLA2G4D PLA2G4E PLA2G5 PLA2G7 PLA2R1 PLAA PLB1 PLCB2 PLCG1 PLCL2 PLCZ1 PLEC PLEKHA8 PLEKHG1 PLEKHH2 PLEKHM2 PLEKHN1 PLEKHO2 PLG PLK5 PLPPR4 PLXNA2 PMVK PNLDC1 PNLIP PNLIPRP1 PNMA1 PNMA3 PODN PODXL2 POLD1 POLG2 POLN POLR2A POM121L12 POMT2 POPDC1 POU2F3 PPEF2 PPIH PPM1B PPM1G PPM1J PPM1N PPP1R37 PPP1R3A PPP2R3C PPP6R3 PRDM1 PRDM16 PRDM9 PRG2 PRKACB PRKAR2A PRKCG PRKDC PRKG2 PROB1 PROSER1 PRPF40A PRPF8 PRPSAP2 PRR18 PRR35 PRR5 PRRC2B PRRC2C PRRT3 PRSS55 PRUNE2 PSD PSD4 PSEN2 PSMC3 PSMD4 PSMG3 PTCH2 PTDSS2 PTEN PTGS2 PTH1R PTK2B PTPA PTPN14 PTPN18 PTPN23 PTPRF PTPRJ PTPRK PUF60 PXDNL PYGM QTRT1 RAB11FIP2 RAB11FIP4 RAB3C RAB3IP RAB8A RABEP1 RAD21 RADIL RAG1 RAI1 RALGAPA1 RANBP3 RANBP6 RAP2A RAPH1 RASA3 RASAL1 RASAL2 RASIP1 RASSF9 RAVER1 RB1CC1 RBBP5 RBM15 RBM19 RBM25 RBM26 RBM45 RBM48 RBMX2 RBPJ RCAN3 RDH11 RECK RECQL5 REP15 RESF1 RETREG3 RFPL1 RFTN1 RFWD3 RGP1 RGS12 RGS3 RGS7 RHAG RHBDD3 RHEBL1 RHOV RIC8B RIN2 RIN3 RINT1 RIPOR1 RIT2 RND2 RNF126 RNF157 RNF207 RNF213 RNF4 ROBO4 ROS1 RP1L1 RPH3A RPL19 RPL22 RPL3 RPL5 RPL7 RPS20 RPS6KA4 RPS6KC1 RPTOR RRAGC RRBP1 RREB1 RRP9 RRS1 RTF1 RUNDC3A RYR2 SAC3D1 SACS SALL2 SAMD1 SAMD5 SAMD9 SASH1 SCAF8 SCAPER SCCPDH SCGB1C1 SCN10A SCN1A SCN2A SCN8A SCNN1A SCRT1 SCYL1 SDK2 SEC14L5 SEC16A SEC23B SEC61A1 SEC63 SECISBP2L SEH1L SEMA3A SEMA3F SEMA4B SEMA7A SENP5 SEPSECS SEPTIN4 SERBP1 SERTAD4 SESN2 SGCB SGK1 SGMS1 SGO1 SGO2 SGSH SH2B2 SH2B3 SH2D2A SH3PXD2A SH3PXD2B SH3RF2 SH3TC1 SHISA5 SHMT2 SHPRH SI SIGLEC9 SIPA1L1 SIRT7 SLC10A3 SLC12A2 SLC12A4 SLC13A2 SLC13A4 SLC15A2 SLC15A5 SLC16A11 SLC16A2 SLC16A8 SLC17A3 SLC22A12 SLC22A6 SLC23A2 SLC25A1 SLC25A16 SLC26A3 SLC26A7 SLC2A4RG SLC30A2 SLC35A3 SLC35F2 SLC38A2 SLC38A9 SLC43A3 SLC44A2 SLC4A7 SLC4A9 SLC5A4 SLC5A7 SLC60A1 SLC75A1 SLC9A1 SLCO1B1 SLCO3A1 SLFN5 SLIT1 SLIT2 SLITRK5 SLMAP SLTM SMC4 SMCR8 SMG5 SMOC1 SMOC2 SMPD2 SMURF2 SNAPC3 SNED1 SNW1 SOBP SON SORCS3 SORL1 SOS1 SOWAHA SP3 SPAG1 SPAG17 SPAG9 SPANXN1 SPATA21 SPATA31D1 SPATA31G1 SPATA31H1 SPATC1 SPATS2L SPHKAP SPIDR SPIRE1 SPMIP7 SPNS3 SPPL2A SPRING1 SPRY4 SPTA1 SPTB SPTBN5 SPTSSA SQSTM1 SRCIN1 SREBF1 SRGAP1 SRP19 SRPRA SSBP4 SSH1 SSH2 SSR1 SSRP1 ST3GAL3 ST7L ST8SIA6 STAC2 STAG3 STARD9 STAT2 STAT5A STAU1 STEAP2 STK40 STMN4 STMP1 STON1-GTF2A1L STRBP STX1A STYK1 STYXL1 SUGCT SUGP1 SULF2 SULT1A2 SULT1C2 SUMO4 SUPT20H SUPT4H1 SWT1 SYCP1 SYDE2 SYMPK SYNE1 SYNE2 SYNE3 SYNGAP1 SYNPO2 SYNPO2L SYPL2 SYT15 SYT16 SYTL5 SZT2 TAAR1 TAB2 TACC3 TADA2B TAF15 TAF5L TAF6 TALDO1 TANGO6 TAP1 TARDBP TAS2R42 TASP1 TAX1BP1 TBC1D10B TBC1D12 TBC1D22B TBC1D24 TBC1D2B TBC1D8 TBKBP1 TBL1XR1 TBL1Y TBL2 TBL3 TBX18 TBX19 TBX22 TBX3 TBXAS1 TCEA1 TCF12 TCHH TCP1 TDP1 TDRD3 TDRD6 TEN1 TENM4 TEP1 TESMIN TET2 TEX15 TEX55 TFAP2A TFAP2D TFAP4 TGFBRAP1 TGM1 THAP10 THAP4 THBD THBS1 THBS4 THEM4 THSD7A THSD7B TICAM1 TICRR TIMD4 TIMM50 TIPRL TJP1 TLR9 TMC7 TMC8 TMEM101 TMEM125 TMEM132D TMEM132E TMEM145 TMEM150B TMEM175 TMEM200B TMEM202 TMEM235 TMEM237 TMEM25 TMEM39B TMEM59L TMEM63A TMEM63C TMEM64 TMEM67 TMF1 TMPRSS4 TMPRSS5 TNFRSF10A TNFRSF11A TNFRSF21 TNIP2 TNKS TNNC1 TNNI2 TNPO1 TNRC18 TNRC6A TNRC6B TNS3 TONSL TOP2A TOP3B TOPORS TP53 TP53BP1 TPBG TPBGL TPD52L1 TPRN TPT1 TRAF1 TRAF3IP3 TRAM1 TRANK1 TRAPPC9 TRH TRHDE TRIM14 TRIM15 TRIM2 TRIM22 TRIM23 TRIM3 TRIM33 TRIM39 TRIM4 TRIOBP TRMT5 TROAP TRPC4AP TRPC6 TRPM6 TRPM7 TRPS1 TRRAP TRUB1 TRUB2 TSHZ2 TSPOAP1 TSPYL5 TSTD2 TTC28 TTC31 TTC5 TTC6 TTC9C TTLL2 TTLL4 TTLL7 TTN TUBB4A TUBG2 TUFM TUT1 TUT7 TVP23A TYSND1 TYW1B UACA UBE2E1 UBE2E3 UBE2G1 UBE3B UBE4B UBQLN1 UBQLN4 UBR1 UBR4 UFL1 UGCG UGT1A10 UNC13A UNC13C UNC45A UNC45B UNC5D UNK UQCC1 UROC1 UROD USH2A USP10 USP20 USP24 USP35 USP42 USP43 USP6 USP6NL USP9X USP9Y UTP14C UTP15 UTP4 VAC14 VAMP7 VANGL2 VAPA VCAN VCPIP1 VEGFA VEGFD VEPH1 VGF VIM VIRMA VIT VPS13A VPS13D VPS18 VPS28 VPS33B VPS54 VPS72 VRK1 VSIG10L VSX1 VWA5B2 VWDE VWF WAC WAPL WDFY1 WDFY4 WDR1 WDR18 WDR24 WDR26 WDR33 WDR44 WDR46 WDR74 WDR88 WDR97 WEE2 WIPF1 WNK1 XAGE3 XKR6 XPO1 XRCC1 YAP1 YEATS2 YTHDF1 YWHAB ZACN ZBED1 ZBTB16 ZBTB18 ZBTB22 ZBTB35 ZBTB38 ZBTB44 ZC2HC1A ZCCHC13 ZCCHC7 ZCWPW1 ZDBF2 ZDHHC19 ZDHHC4 ZEB1 ZFAND3 ZFC3H1 ZFHX3 ZFHX4 ZFP64 ZFTRAF1 ZFYVE26 ZFYVE27 ZGRF1 ZIC2 ZIC5 ZKSCAN1 ZKSCAN5 ZMIZ1 ZMYM6 ZMYND15 ZNF14 ZNF141 ZNF157 ZNF175 ZNF208 ZNF219 ZNF23 ZNF268 ZNF311 ZNF337 ZNF35 ZNF439 ZNF44 ZNF445 ZNF446 ZNF45 ZNF462 ZNF48 ZNF484 ZNF487 ZNF562 ZNF564 ZNF568 ZNF586 ZNF592 ZNF619 ZNF624 ZNF626 ZNF638 ZNF646 ZNF648 ZNF668 ZNF688 ZNF692 ZNF7 ZNF71 ZNF721 ZNF730 ZNF750 ZNF77 ZNF783 ZNF79 ZNF80 ZNF829 ZNF831 ZNF860 ZNF93 ZNRF3 ZSCAN25 ZSCAN32 ZSWIM6 ZXDC ZZEF1 ZZZ3
Column: vdaa078_suppl_supplementary_table_7.xlsx-Cellular_Fraction_Classificatio-Unnamed_1
Caption: against 1549 gene sets (1499 Reactome gene sets and 50 cancer hallmark gene sets, **Supplementary Table 7**)  Click here for additional data file

Genes (1230): AAAS AATF ABCA3 ABL1 ABT1 ABTB3 ACD ACIN1 ACTN2 ADNP AEBP1 AEBP2 AFF2 AFF4 AHCTF1 AHR AKAP8 AKAP8L AMOT AMPH ANKAR ANKHD1 ANKIB1 ANKRA2 ANKRD10 ANKRD22 ANKRD42 ANKRD46 ANKRD49 ANKRD53 ANKRD55 ANKRD6 ANKS3 ANKZF1 APBB1 APC APC2 APEX1 APEX2 APTX ARCN1 ARHGAP12 ARHGAP35 ARHGEF12 ARHGEF9 ARID2 ARID3A ARID3B ARID5A ARL2BP ARNT ARNT2 ASB1 ASB5 ASB6 ASB8 ASXL1 ATAD2 ATAD2B ATF1 ATF3 ATF4 ATF5 ATF6 ATF7IP ATF7IP2 ATR ATRX ATXN7 ATXN7L3 AURKC BACH1 BACH2 BAMBI BANF1 BARD1 BASP1 BAZ1A BAZ1B BCL10 BCL11A BCL11B BCL3 BCL6 BCOR BEX1 BICD1 BIN1 BIRC2 BMP4 BOLA1 BOP1 BPNT1 BPTF BRCA1 BRCA2 BRD1 BRD3 BRD4 BRD7 BRD8 BRIP1 BRPF1 BSN BTF3 BTG1 BTRC BUB3 BZW2 CALR CAMK4 CAMTA1 CAMTA2 CAPN15 CARHSP1 CASKIN1 CASP8AP2 CAVIN1 CBFA2T3 CBFB CBLB CBLL1 CBX1 CBX3 CBX4 CBX6 CBX7 CBX8 CCAR1 CCNE1 CCNT2 CDC20 CDC5L CDC6 CDK7 CDK9 CDKN2A CDKN2AIP CDKN2B CDKN2C CDKN2D CDYL CEBPA CEBPD CEBPG CEBPZ CENPB CENPE CENPF CFDP1 CHAF1B CHD1 CHD4 CHEK2 CHFR CHURC1 CIAO1 CITED1 CITED4 CIZ1 CLIP2 CLPB CNOT1 CNOT2 CNOT3 CNOT4 CNOT9 COPB2 CORO1A CORO1C CORO2B CPAP CPSF1 CPSF4 CREB1 CREB3 CREB3L2 CREB3L4 CREB5 CREBBP CREBL2 CREBZF CREG1 CRLF3 CRNKL1 CRTC1 CSDC2 CSTF1 CSTF2 CSTF2T CTCF CTDP1 CXXC1 CYLD DAP DAXX DBP DBX2 DCP1A DCTN1 DDB1 DDIT3 DDX20 DDX5 DDX54 DEAF1 DEDD DEPDC1 DES DGCR8 DGKQ DHX34 DIDO1 DIP2A DLX1 DLX5 DLX6 DMRT2 DMTF1 DMXL1 DNAJC1 DNAJC17 DNMT1 DNMT3A DNMT3B DOT1L DTL DTX1 DUT DYNC1I1 DYNC1I2 E2F1 E2F2 E2F3 E2F4 E2F5 E2F6 E2F7 E2F8 E4F1 EAF1 EBF1 ECT2 EDC4 EDN1 EEA1 EED EGLN1 EGR3 EHMT1 EHMT2 EIF2AK3 EIF3B EIF3G EIF3I EIF4B EIF4H EIF5A ELAVL1 ELAVL2 ELAVL4 ELF2 ELF3 ELF4 ELK1 ELOA EMX1 EMX2 EN1 EN2 EPC1 EPS15 ERCC3 ERCC6L ERCC8 ERF ESRRG ETS1 ETS2 ETV1 ETV4 ETV6 EWSR1 EZH1 EZH2 FANCL FBXO41 FBXW11 FBXW2 FBXW4 FBXW7 FEM1A FEM1C FEZF2 FLI1 FNBP4 FOSL1 FOSL2 FOXC1 FOXK2 FOXM1 FOXN2 FOXN4 FOXO4 FOXP1 FUBP1 FUS FZR1 G3BP2 GABBR2 GABPA GATAD1 GATAD2A GATAD2B GBP2 GBX2 GCC1 GDF10 GFPT1 GIT1 GLIS3 GLMP GLS2 GMEB1 GMEB2 GMNN GNB1L GNB2 GNB3 GNB5 GNE GNPTAB GPBP1 GPRASP1 GPS2 GRWD1 GSX1 GTF2E1 GTF2E2 GTF2F1 GTF2H1 GTF2H3 GTF2H4 GTF2I GTF2IRD1 GTF2IRD2 GTF3C2 GTF3C3 GTF3C4 GTF3C5 GTF3C6 H1-10 H1-2 H2AC6 H2AC8 H2AX H2AZ1 H2AZ2 H2BC12 H2BC21 H3-3A H3-3B H3C6 H4C11 H4C8 HAND2 HBP1 HCFC1 HCLS1 HDAC1 HDAC11 HDAC2 HDAC3 HDAC5 HDAC6 HDGF HDLBP HELLS HERC1 HESX1 HHEX HIC1 HIC2 HIF1A HIF3A HIVEP2 HLF HLTF HLX HMG20B HMGA1 HMGA2 HMGB1 HMGB2 HMGB3 HMGN1 HMGN2 HMMR HNF1A HNF4G HNRNPA1 HNRNPA2B1 HNRNPC HNRNPDL HNRNPL HNRNPR HNRNPU HOMER2 HOOK1 HOOK2 HOXA13 HOXB13 HOXB2 HOXC13 HOXC6 HOXD13 HOXD3 HOXD8 HOXD9 HP1BP3 HSF1 HSF2BP HSPBAP1 HTR5A ID1 ID2 ID3 IFI16 IGF2BP2 IGF2BP3 IKZF1 IL18R1 IL1RAP ILF2 ILF3 INA ING1 ING3 ING4 INSM1 INSM2 INTS12 INVS IQSEC2 IQSEC3 IRF1 IRF2BP1 IRF2BP2 IRF5 IRF7 IRF8 IRX1 IRX2 ISG20 ITGB3BP JADE1 JADE3 JMJD4 JMJD6 JRK KAT7 KCNIP3 KCTD1 KDM7A KEAP1 KHDRBS1 KHSRP KIF1A KIFC1 KIN KLF15 KLF2 KLF5 KLF8 KLF9 LARP6 LBH LDB2 LHX6 LIG3 LMO1 LMO3 LPP LPXN LRBA LRRFIP2 LSR LUC7L2 LYL1 MACROH2A2 MAD2L1 MAGED1 MAML1 MAML2 MAP3K10 MAPK14 MAPK3 MAPK7 MAPK8IP1 MAPK8IP2 MAPK8IP3 MAST1 MAZ MBD2 MBD3 MBD5 MBNL3 MBTD1 MCM2 MCM3 MCM4 MCM5 MCM6 MCM7 MDC1 MDFI MDM2 MDM4 MED1 MED12 MED13 MED15 MED16 MED17 MED20 MED23 MED24 MED26 MED30 MEF2A MEF2B MEF2C MEF2D MEN1 MFN1 MIB2 MKRN1 MKRN3 MLLT1 MLX MLXIP MLXIPL MPL MRE11 MRTFB MSH2 MSH3 MSH6 MSRB2 MTA1 MTA2 MTDH MTERF1 MTERF2 MTERF3 MTF2 MTUS1 MUC1 MUTYH MXD1 MXD3 MXD4 MYBBP1A MYBL2 MYC MYCBP2 MYCL MYCN MYD88 MYEF2 MYH3 MYH6 MYNN MYT1L NACA NAT9 NBEA NBL1 NBN NCBP2 NCOA1 NCOA3 NCOA6 NCOA7 NDC80 NDEL1 NEDD4 NEFL NEFM NEIL3 NELFA NELFCD NELFE NEO1 NEUROD2 NEUROD4 NEUROD6 NFATC3 NFE2L1 NFE2L2 NFIB NFIL3 NFIX NFKB1 NFKB2 NFRKB NFX1 NFXL1 NFYA NHLH1 NIPBL NKAP NKRF NKX2-2 NLE1 NLRC5 NNMT NOCT NOL6 NONO NOSTRIN NOTCH1 NOTCH2 NOTCH3 NOVA1 NPAS2 NPM1 NR1D1 NR1D2 NR2C1 NR2E1 NR2F6 NR3C2 NR4A1 NR4A2 NR5A2 NRBP1 NRF1 NRIP1 NRIP3 NSD2 NUCLEOLIN NUP37 NUP98 NUSAP1 ODF2 OGG1 ONECUT2 OPTN ORC1 ORC3 ORC6 OSR2 OSTF1 OTP OTX1 PA2G4 PABPC1 PAFAH1B1 PAK1IP1 PARN PARP1 PARP4 PATZ1 PAWR PAX6 PAX7 PAXIP1 PBRM1 PBX4 PBXIP1 PCBP2 PCBP3 PCBP4 PCGF1 PCGF2 PCGF3 PCGF6 PCID2 PCNA PDCD2 PDCD5 PDLIM1 PEG3 PER3 PEX14 PGR PHACTR1 PHACTR2 PHB2 PHC1 PHC2 PHC3 PHF1 PHF14 PHF2 PHF20L1 PHF21A PHF6 PHF8 PHTF1 PHTF2 PIN1 PLA2G6 PLAG1 PLAGL1 PLAGL2 PLXNA2 PLXNA3 PLXNB1 PLXND1 PMF1 PML PMS1 PNMT POGZ POLA1 POLD1 POLD3 POLE POLE2 POLE3 POLG POLR1E POLR1H POLR2B POLR2C POLR3C POLR3D POLR3E POLR3F POLRMT POU3F2 POU4F1 PPARA PPARD PPARG PPARGC1A PPFIA2 PPFIBP2 PPIE PPP1R10 PPP1R12B PPP1R13B PPP1R16B PPP2R2B PPP3R1 PRCC PRDM16 PRDM2 PRDM5 PRDM8 PREB PRKAR1B PRPF40A PRPF6 PRR3 PRRX1 PSMD9 PTBP1 PTBP2 PTBP3 PTGES2 PTMS PTTG1 PUF60 PUS1 PWP1 PYGO1 RAB11FIP4 RABEP2 RABGEF1 RACK1 RAD1 RAD23A RAD51 RAD51D RAD54L RAE1 RAI14 RALY RARA RASIP1 RBAK RBBP4 RBBP7 RBCK1 RBFOX1 RBL1 RBM10 RBM12 RBM14 RBM15 RBM22 RBM28 RBM3 RBM38 RBM39 RBM4 RBM42 RBM4B RBM5 RBM6 RBM7 RBMS1 RBMS2 RBMX RBMX2 RBPJ RCAN1 RCOR3 RECQL4 RELA RELB REPIN1 REST REV3L REXO4 RFC1 RFWD3 RFX1 RFXANK RFXAP RING1 RLF RNF103 RNF11 RNF122 RNF128 RNF138 RNF139 RNF141 RNF2 RNF20 RNF24 RNF32 RNF38 RNF40 RNPS1 RORB RPA1 RPL14 RPL27 RPL35A RPL7A RPS3 RPS4X RPS9 RRN3 RRP9 RUFY1 RUFY2 RUNX1 RUNX1T1 RUVBL1 RUVBL2 RXRB RXRG RYBP SAFB SALL1 SAP130 SAP30 SAP30BP SART3 SATB2 SBNO2 SCAF4 SCAF8 SCAP SCML2 SCRT1 SEC13 SEC31A SERTAD3 SET SETDB1 SF1 SF3A2 SF3A3 SF3B2 SF3B3 SF3B4 SFMBT1 SFPQ SFSWAP SHOX2 SIAH2 SIGIRR SIM2 SIN3A SIRT3 SIRT4 SIRT6 SIRT7 SIX1 SIX4 SLC26A2 SLC26A4 SLC26A6 SLC2A4RG SLC4A10 SMAD1 SMAD2 SMAD4 SMAD5 SMAD7 SMARCA1 SMARCA2 SMARCA4 SMARCA5 SMARCAL1 SMARCB1 SMARCC1 SMARCC2 SMARCD1 SMARCE1 SMC3 SMCHD1 SMU1 SMYD2 SMYD3 SMYD5 SNAI1 SNAI2 SNAI3 SNAPC1 SNAPC2 SNAPC4 SNCAIP SND1 SNF8 SNRPA SNRPB2 SNRPC SOHLH1 SOX11 SOX12 SOX13 SOX2 SOX4 SOX6 SOX7 SP1 SP3 SP4 SQSTM1 SRCAP SREK1 SRSF1 SRSF11 SRSF2 SRSF3 SRSF4 SRSF7 SRSF9 SS18 SSBP3 SSRP1 STAT2 STAT3 STAT4 STAT5B STAT6 STON1 STRN4 SUPT5H SUV39H1 SUV39H2 SUZ12 SYNCRIP SYNE1 SYNJ2 TAF1 TAF11 TAF12 TAF1A TAF1C TAF2 TAF4 TAF5 TAF6L TAF7 TAL1 TARBP1 TARBP2 TARDBP TBL2 TBP TBR1 TBX2 TBX3 TCEA3 TCERG1 TCF12 TCF19 TCF3 TCF4 TCF7L1 TCF7L2 TCFL5 TDG TDRD3 TEAD1 TEAD2 TEAD3 TEAD4 TEF TFAM TFAP4 TFB2M TFCP2L1 TFDP1 TFDP2 TFEC TFPI TGFB1I1 TGIF1 TGIF2 TGS1 THAP11 THAP12 THOC1 THOC6 THRA THRAP3 THRB TIA1 TIAL1 TIMELESS TLE1 TLE2 TLE5 TLE6 TLR4 TLR6 TLR7 TLX1 TMEM121B TNIP1 TOE1 TOP1 TOP2A TOP3A TOPORS TOX3 TP53 TP73 TPM2 TPR TRA2A TRAF4 TRAFD1 TRDMT1 TRERF1 TRIB3 TRIM13 TRIM17 TRIM2 TRIM23 TRIM24 TRIM26 TRIM27 TRIM28 TRIM3 TRIM32 TRIM45 TRIM9 TRIOBP TRIP13 TRMT1 TRPV2 TRPV4 TRRAP TSC2 TSC22D1 TSC22D3 TTF1 TUB TULP4 TWIST1 U2AF1 U2AF2 UGP2 UHRF1 USH1C USP39 UTP20 VAV1 VAV2 VAX2 VDR VEZF1 VHL VIM VPS72 WDHD1 WDR1 WDR12 WDR13 WDR33 WDR45 WDR46 WDR55 WDR6 WDR62 WDR74 WDR77 WDTC1 WIZ WRAP73 WSB1 WSB2 WWC1 WWTR1 XBP1 YBX1 YBX3 YEATS2 YEATS4 YWHAB YWHAH YWHAZ ZBED4 ZBTB10 ZBTB16 ZBTB17 ZBTB24 ZBTB33 ZBTB35 ZBTB38 ZBTB39 ZBTB43 ZBTB48 ZBTB5 ZBTB6 ZBTB7A ZC3H11A ZC3H3 ZC3H7A ZC3H8 ZCCHC12 ZCCHC14 ZCCHC8 ZDHHC4 ZEB1 ZFP2 ZFP30 ZFP36L2 ZFP37 ZFP64 ZHX3 ZIC2 ZIC3 ZIC5 ZKSCAN2 ZKSCAN3 ZKSCAN4 ZKSCAN5 ZMAT3 ZMAT4 ZMIZ2 ZMYM4 ZMYND11 ZNF117 ZNF12 ZNF132 ZNF133 ZNF134 ZNF135 ZNF136 ZNF138 ZNF14 ZNF140 ZNF143 ZNF148 ZNF155 ZNF165 ZNF174 ZNF18 ZNF180 ZNF19 ZNF197 ZNF202 ZNF207 ZNF211 ZNF213 ZNF219 ZNF227 ZNF253 ZNF263 ZNF282 ZNF287 ZNF292 ZNF3 ZNF326 ZNF33A ZNF33B ZNF345 ZNF35 ZNF350 ZNF354A ZNF367 ZNF384 ZNF394 ZNF397 ZNF398 ZNF443 ZNF446 ZNF449 ZNF45 ZNF488 ZNF496 ZNF512B ZNF628 ZNF639 ZNF668 ZNF675 ZNF689 ZNF70 ZNF81 ZNF83 ZNF85 ZNF92 ZNHIT1 ZSCAN12 ZSCAN16 ZSCAN2 ZSCAN22 ZXDC
Column: vdaa078_suppl_supplementary_table_6.xlsx-MRs_PN_Rim-vs-MRs_PN_C-MR
Caption: Click here for additional data file

Paper: PMC7388612 (part 1 of 2)
